Paper: PMC9526348
Gene lists read by software from the paper's tables and supplementary files (Rummagene). Names were converted to human gene symbols, whatever the organism studied; row order is not kept.

Column: 12885_2022_10110_MOESM2_ESM.docx-0-MOGAT2
Caption: A total of 75**1**  Additional file 2
Genes (83): PITPNM3, MED31, FAAH2, AGPAT3, DGKD, CYP19A1, SLC44A1, MBOAT1, CPT2, CYP2D6, CDK8, ABCA1, MED28, STARD3, AKR1C2, SPTLC1, EBP, MBOAT2, GC, OSBPL5, SYNJ1, PIK3C2A, DGKG, THEM5, CREBBP, OSBPL7, FIG4, STARD5, FABP12, VAC14, CTSA, CYP1B1, PIAS4, PRKACB, MTMR8, FABP6, PPARA, PLA2G5, LPIN1, PLIN1, CYP1A1, PPP1CB, MED8, UGT8, LPCAT3, MBTPS2, PTDSS2, CYP2E1, BDH1, MED11, ADPRM, SIN3B, PLA2G12A, PI4K2A, ARNT2, ANKRD1, PNPLA4, PTGR1, ARSH, LTC4S, RXRB, PON1, MED13, MED1, HSD3B2, MOGAT1, WNT1, OSBPL1A, ACOT7, PHOSPHO1, DGKA, INPP5F, ARF3, ALB, SLCO1A2, ACOX2, PTGS2, MED27, TPTE2, GALC, PTGES, CPNE6, PIK3CG

Column: 12885_2022_10110_MOESM2_ESM.docx-0-SLC44A5
Caption: A total of 75**1**  Additional file 2
Genes (83): SREBF1, ACOT8, SGMS2, FHL2, GPS2, DGAT2L6, GBA1, CIDEC, GK, MED25, ACER3, BDH2, SBF1, RELA, MTMR6, ARSD, TNFRSF21, DEGS2, HAO2, PNPLA5, TECR, FITM1, DDHD2, CPNE1, HSD3B7, PITPNB, MED15, RORA, CERK, SREBF2, RUFY1, PNPLA8, ALDH3B1, MED6, HMGCS1, CD36, SLC27A2, VAPB, NCOA6, MLYCD, PPT1, CCNC, SAMD8, DECR2, ELOVL5, CPT1B, PTDSS1, NEU1, CERS6, CYP4F22, PTEN, HACL1, ARSK, HELZ2, STARD10, THRAP3, PEX11A, APOA5, ACSL1, SC5D, TSPO, CYP17A1, AWAT2, PI4KB, GLIPR1, AKR1C3, DPEP1, CYP4A11, AGT, ACOT9, MED17, CDIPT, LSS, AGMO, LHB, GBA2, SRD5A2, TM7SF2, HSD17B2, ACOT1, G0S2, HILPDA, ASAH1

Column: 12885_2022_10110_MOESM2_ESM.docx-0-ABCB4
Caption: A total of 75**1**  Additional file 2
Genes (83): SGPP1, ECHS1, DHCR7, CRLS1, PLA1A, MSMO1, KLF5, PTGS1, PCYT2, RGL1, NR1D1, MTMR9, ACSL4, MBOAT7, CPNE7, MTMR7, SUMO2, PLA2G2D, MTF1, PLD6, ENPP6, PIK3R4, CYP2R1, ABHD3, SLC25A1, CYP24A1, FABP4, ACOT2, LIPH, SLC27A3, CSNK2A2, PEMT, PIP5K1B, BMX, NFYB, MVD, CYP39A1, HSD11B1, AKR1D1, PLA2G4D, ACOXL, SCAP, ACSM3, CPTP, MED10, DGKI, PI4KA, RAB4A, PPM1L, CYP1A2, SCP2, ADIRF, PIK3CD, INPP5E, GGT5, ARSA, ACSBG1, LCAT, TMEM86B, NUDT19, PLA2G4A, MTMR3, CYP7B1, LPCAT4, OSBPL3, ALDH3A2, ACOX3, IDI1, PLA2G4C, NEU2, CYP11A1, ACADL, PLA2G10, GRHL1, TGS1, UBE2I, SGPL1, ABCD1, ACADS, ABCC3, FABP2, SUMF2, INPP5D

Column: 12885_2022_10110_MOESM2_ESM.docx-0-AKR1C1
Caption: A total of 75**1**  Additional file 2
Genes (83): SLC25A20, ARSL, FDFT1, GDPD1, PLEKHA8, CPT1A, CHAT, INPP4A, FABP9, CDS2, VDR, LIPE, ABCC1, CYP27B1, LEP, MTMR4, EBF1, ABHD5, APOA2, PI4K2B, PCK1, LPIN2, MORC2, PISD, ACSM6, RXRA, PON3, CYP11B1, ALOX12B, STS, SUMF1, ARSJ, GPCPD1, SPTSSA, SRD5A1, OXCT2, LIPI, HMGCS2, SLC10A2, CERS5, GDPD3, JMJD7-PLA2G4B, CERS1, MBTPS1, PIK3R5, BMAL1, ESYT1, SLC25A17, ESYT2, RAN, DGKE, FABP5, HPGDS, PIP5K1C, MTMR1, DEGS1, ZNF638, ENPP7, ALPI, MED26, PLEKHA2, PPT2, GGPS1, DGKQ, PON2, ARSB, PLB1, PLIN3, ACOT6, FABP7, HSD17B11, HTD2, CH25H, PIK3R3, AKR1B15, SLC27A5, POMC, OSBPL9, PPP1CC, PLA2G4B, KLF4, CYP8B1, PLA2R1

Column: 12885_2022_10110_MOESM2_ESM.docx-0-PCYT1A
Caption: A total of 75**1**  Additional file 2
Genes (83): PLA2G6, ALOX5AP, PITPNM1, PRKACA, NSDHL, NCOR2, MID1IP1, CYP21A2, ACBD7, CRAT, CCND3, PLA2G15, ACBD5, LYPLA2, ACBD6, AHR, HMGCL, ARSF, MCEE, SMPD3, TXNRD1, AGPS, ACER2, SEC24A, ACOX1, NRF1, ALOX15B, SLC44A2, FDPS, AGPAT1, TECRL, MED24, ACAD10, PLD2, TIPE2, NCOR1, MED22, LYPLA1, CEBPD, ELOVL6, HPGD, HSD17B12, PLA2G2E, THRSP, DGKB, OSBPL10, PTGES2, UGT1A9, DECR1, PECR, LPCAT1, CARM1, PRKAG2, AGPAT2, ABCB11, AMACR, GPAT2, INPP4B, STARD3NL, FABP1, CYP4A22, NPAS2, MED23, LTA4H, GLB1, SCD, ACHE, KPNB1, PPARG, INPP5K, FASN, MOGAT3, HSD17B4, CYP4F2, DGKH, NFKB1, PTPMT1, INSIG2, TIAM2, ESRRA, MED19, INPPL1, ADIPOQ

Column: 12885_2022_10110_MOESM2_ESM.docx-0-SPHK2
Caption: A total of 75**1**  Additional file 2
Genes (83): PIP4K2A, PLA2G4F, CSNK2A1, PMVK, PNPLA3, CBR1, HSD17B1, ACSF3, FADS1, WNT10B, ALOX12, OSBPL8, ORMDL1, CEBPA, FA2H, MCAT, NCOA2, NFYA, SLC2A4, CAV1, PIK3C2G, EPHX2, TBL1XR1, AKR1B1, PLEKHA4, ACOT12, NEU4, GPD1L, MVK, DPEP3, ELOVL7, NR1H3, PRKD1, CHKB, ACAT2, ABHD4, ACAA2, CEPT1, ALAS1, ELOVL2, NCOA1, STARD7, CYP4F8, ALOX5, AWAT1, PLEKHA1, HMGCLL1, CGA, NCOA3, TBL1X, CEBPB, HADHB, CPNE3, PNPLA6, LGMN, CYP7A1, MED12, ANGPTL4, HSD11B2, MTMR14, DGAT2, CBR4, ACSL3, ACAA1, HEXB, PTGDS, ELOVL4, OSBPL2, PLA2G2F, SCD5, FABP3, LPCAT2, GLA, SMPD2, PLIN2, MECR, SAR1B, AACS, FAR1, ARV1, PIK3CA, SMPD1, HSD17B13

Column: 12885_2022_10110_MOESM2_ESM.docx-0-CROT
Caption: A total of 75**1**  Additional file 2
Genes (83): CYP3A4, NEU3, MTMR10, PIP4K2B, SLC22A5, DHRS7B, CYP4B1, SQLE, CERS4, SLC44A3, MED18, ACAT1, NFYC, GDE1, GLTP, PIK3C3, AGPAT4, ECI1, GLB1L, VAPA, MMAA, PLBD1, CLOCK, GPD2, SRD5A3, ALOXE3, PIK3R6, ME1, EP300, SEC24B, CSNK2B, PLA2G4E, UGCG, TNFAIP8, SEC24D, ACER1, PLA2G3, DPEP2, LPIN3, SULT2A1, PLA2G2A, ORMDL2, CUBN, STAR, MTMR12, SLCO1B3, HSD3B1, GPD1, MFSD2A, ACOT4, CYP2U1, HSD17B3, CYP2C19, MTM1, GPX2, FAR2, TIPE3, ECI2, FAAH, OSBP, SEC23A, PCTP, PIP4K2C, CDK4, ACSL6, ACBD4, MED16, EHHADH, ALDH3B2, SMARCD3, APOA1, PSAP, ACADVL, INSIG1, ETNK2, GPAM, GDPD5, RAB5A, CDS1, NR1H4, PLD3, HADHA, ACLY

Column: 12885_2022_10110_MOESM2_ESM.docx-0-PLA2G1B
Caption: A total of 75**1**  Additional file 2
Genes (82): PITPNM2, ACSL5, CERS3, HSD17B8, GGT1, HMGCR, LBR, PTGES3, PRKAA2, PLA2G12B, TIPE1, SGPP2, HSD17B14, KDSR, CYP46A1, MTMR2, PNPLA7, GPX1, TNF, DGKZ, PLEKHA5, BAAT, B3GALNT1, SEC24C, SIN3A, AKR1C4, SGMS1, PIP5K1A, ACACB, CYP11B2, MED7, PPP1CA, ETNK1, ARF1, OLAH, FDX1, LPGAT1, LCLAT1, PRKACG, PIK3R1, STARD6, SP1, BCHE, MED14, HDAC3, ETNPPL, ACACA, FDXR, PCCB, FITM2, CYP27A1, HSD17B7, SLC10A1, B4GALNT1, PLD4, LRP2, SLC27A1, TBXAS1, SPTLC3, PTPN13, CERS2, PCCA, SMPD4, ACP6, STARD4, GPX4, SPTSSB, ARNT, ARSG, PGS1, OXCT1, LPL, ACSBG2, PPARGC1B, ELOVL3, CYP4F11, ORMDL3, PLD1, DGAT1, HADH, MED20, MED4

Column: 12885_2022_10110_MOESM2_ESM.docx-0-NR1H2
Caption: A total of 75**1**  Additional file 2
Genes (78): PLEKHA6, NDUFAB1, ACSS3, TRIB3, CYP51A1, DHCR24, CHKA, MAPKAPK2, FAM120B, SLCO1B1, ACADM, MED21, MED29, MED13L, MGLL, PIK3C2B, PLEKHA3, CDK19, NR2F2, CSNK1G2, PIK3R2, GSTM4, INPP5J, MED9, ESYT3, PTGIS, PPARGC1A, PRKAB2, TPTE, PRKD3, PTGR2, PCYT1B, TGFB1, SLC44A4, CYP2C9, PRKD2, IDI2, ASAH2, DDHD1, PIK3CB, ELOVL1, THEM4, PPARD, CHD9, MED30, HEXA, AGK, CYP4F3, AGPAT5, CYP2C8, SYNJ2, CHPT1, FADS2, ACOT11, GM2A, PNPLA2, OCRL, SACM1L, GNPAT, ACSF2, DBI, SPHK1, OSBPL6, ARSI, ALOX15, CYP2J2, SBF2, ACOT13, GK2, ACAD11, PHYH, ZNF467, RAB14, EGR2, PLA2G2C, CIDEA, SPTLC2, PIKFYVE

Column: 12885_2022_10110_MOESM2_ESM.docx-1-gene
Caption: A total of 75**1**  Additional file 2
Genes (294): ABCB11, HMGCS2, ACOT4, DGKB, HSD17B7, SLC27A2, HPGDS, ZNF467, CYP3A4, ACACB, CYP46A1, PLIN3, FADS2, ALOX15B, LIPE, TMEM86B, ACAD11, PNPLA7, HSD3B7, FABP5, ACSL4, DGKQ, PLA2G4F, MORC2, CYP4F22, HELZ2, DGKI, MBOAT1, TNFAIP8, MED24, HSD11B1, SRD5A3, ETNK2, SPHK2, ARSH, DEGS2, GPX2, ACSL1, MGLL, TNFRSF21, BDH1, PITPNM1, AKR1C1, NEU4, SBF2, SEC24D, CYP2U1, EGR2, GLA, SGPL1, ACOXL, MBOAT7, ARF3, ARF1, ARSG, ACOT8, HADHA, CPNE1, LPCAT1, CYP1A1, ACADVL, PCCA, AGT, ALDH3A2, TIPE1, FA2H, PLA2G2F, ARNT2, ACSBG2, PPARA, LPL, FDPS, CYP21A2, LEP, ACADL, HSD11B2, CIDEA, LYPLA2, RORA, MTMR8, MOGAT1, B4GALNT1, MBOAT2, ACSS3, UGCG, SLC44A4, LCAT, PIK3R6, PIK3R1, PECR, FABP9, FAAH2, CERS2, PMVK, DHCR24, PIK3C2G, OXCT1, ACSL5, CPNE7, APOA1, LYPLA1, HILPDA, HSD17B11, SLC25A20, ESYT1, PTGDS, SC5D, AGPAT2, GPCPD1, CGA, NSDHL, TGFB1, CUBN, DHCR7, CYP4A11, KLF5, CERS1, PLA2G5, CYP7A1, CYP1A2, SRD5A2, HADH, CRAT, GGT1, GK, PIK3CA, PCYT1B, FITM1, CD36, PEMT, FABP3, SLC2A4, CEBPD, STARD3, CSNK1G2, PRKD3, LPCAT2, ABHD5, EBF1, PTGIS, AKR1C3, PIK3R3, MFSD2A, ENPP7, STS, EBP, GPD1L, PIP5K1A, DGKG, INPPL1, PIAS4, JMJD7-PLA2G4B, DPEP3, NFYA, GDPD1, ARV1, CERS4, B3GALNT1, PIP5K1B, STARD10, CARM1, ENPP6, PLIN2, RGL1, CHD9, ACOT7, CYP39A1, PNPLA2, CPTP, PPARGC1B, ACBD6, DGAT2, BDH2, CAV1, ELOVL3, WNT10B, PPARGC1A, NCOA1, MLYCD, ABCD1, GBA1, ACADS, GGPS1, HSD17B13, G0S2, OSBPL9, AGMO, PLB1, GLB1, RAN, KLF4, PLA2G10, PLA2G2A, SAMD8, BMX, ABCA1, NUDT19, PLA2G2D, BAAT, GPD1, ACER2, PCK1, PLA1A, GPAM, SREBF1, CEBPA, MED19, ECI1, OSBPL6, ME1, SMPD3, LPIN1, HSD17B2, FDXR, AHR, PIKFYVE, WNT1, PLD1, PPP1CA, NR1H3, HSD17B14, MTMR10, PPT1, PLIN1, EHHADH, PIP4K2C, ACAA2, LPCAT4, APOA5, SQLE, CH25H, PHOSPHO1, SLC27A1, PLA2G4D, FABP6, INPP5K, ACAT1, SPTSSB, CERS6, ACAT2, OSBPL1A, CSNK2B, ORMDL2, CYP7B1, DPEP1, ESYT3, SCD, PPM1L, CDS1, DECR2, NR1D1, FABP4, PLA2R1, SMPD2, NEU1, PIK3R2, THRSP, CDK4, NDUFAB1, TRIB3, SPHK1, CYP27B1, LCLAT1, ADIPOQ, ANGPTL4, ADPRM, INPP5J, PLEKHA4, CYP51A1, AKR1C2, PRKD1, MTMR3, ACADM, FAAH, HMGCLL1, CTSA, PTGES2, MAPKAPK2, AMACR, SLCO1A2, ACSM3, HPGD, GDPD5, ABHD3, TBL1XR1, PPARG, CIDEC, ELOVL7, SMPD4, PLA2G4A, MED25, PTGS2, PTEN, ARSI

Column: 12885_2022_10110_MOESM2_ESM.docx-2-gene
Caption: A total of 75**1**  Additional file 2
Genes (63): GZMM, KRT4, GSTA1, CCL19, IRX1, PTGDS, DES, PLA2G2D, TNNI2, KLK10, VPREB3, SYT8, CEACAM5, IGL, WNT6, ARHGAP40, ECEL1, HRCT1, PI3, PHKG1, CHI3L1, RRAD, ACTG2, TRPA1, ABCA12, KRTDAP, VMO1, OSR1, RHCG, CHRDL2, OLFM4, C6orf15, S1PR4, CXCL2, ZAP70, KRT14, MIA, LTB, SBSN, CXCL1, CD79B, CRISP3, MYBPC1, LGALS7B, C4BPA, SNORC, OPRPN, KRT17, CPLX2, CEACAM6, CD79A, CD52, SPIB, ASCL1, KRT81, MS4A1, MYOC, OR2I1, KRT1, MSLN, ECRG4, CYP2A6, MUC2
